Paper: PMC5935720
Source: Rummagene, which extracts columns of genes from supplementary tables. Genes are given as human symbols even where the study used another organism, and not in the table's order.

Column: 41598_2018_25438_MOESM1_ESM.doc-5-Gene_ID
Caption: of the cat genome45 and the improved assembly by re-sequencing47 (FelCat4 (Felis catus 5.8)), ~**1**  Supplementary information
Genes (9): SLC25A14 IGSF1 RBMX2 TSPAN13 FSIP2 ENOX2 ARHGAP36 ZNF280D GPR119
